Source: Rummagene, which extracts columns of genes from supplementary tables. Genes are given as human symbols even where the study used another organism, and not in the table's order.

Genes (751): AACS, AADAC, ABAT, ABCC2, ABHD14A, ABHD14A-ACY1, ABHD14B, ABHD5, ABI2, ABI3, ACAP2, ACCS, ACOX2, ACR, ADAD2, ADAMTSL2, ADIPOR2, ADORA2B, AGA, AHSP, ALDH1A3, ALOX15B, AMOTL2, AMY2A, ANAPC2, ANK1, ANK2, ANKMY2, ANKRD13C, ANO10, APCDD1, APEH, APH1B, APOBEC4, APOL6, AQP4, ARHGAP12, ARHGAP24, ARHGAP9, ARHGEF11, ARHGEF12, ARHGEF2, ARID3A, ARL14, ASB13, ASB5, ASTN1, ATM, ATP2B4, ATP6V1B1, ATP6V1G3, AUP1, AURKB, B3GNT8, B4GALT1, BBOX1, BBS5, BCAR3, BCL11A, BCL2L2, BCL2L2-PABPN1, BGLAP, BHMT, BIRC7, BLNK, BNC2, BPGM, BPIFA1, BRDT, BZW2, C11orf16, C19orf18, C19orf38, C1QTNF2, C20orf141, C6orf141, C6orf47, CAMK2N1, CAMKK1, CAPN9, CAPZA3, CARD11, CARS1, CATSPER2, CBR1, CCDC106, CCDC157, CCL25, CCL5, CCN2, CCPG1, CCR8, CCT3, CD244, CD247, CD248, CD3G, CD96, CDC14A, CDC20B, CDC23, CDC42BPB, CDCA2, CDCP1, CDH17, CDIPT, CDK2, CELA2A, CELF1, CEMIP, CES2, CHI3L1, CHKA, CHMP4B, CHPF, CHPT1, CHRNE, CHST8, CHTF18, CIB3, CIMAP1D, CLCN3, CLCNKB, CLDN14, CLDN16, CLDN9, CLEC2B, CLEC3B, CLEC7A, CLMP, CLPS, CLSTN3, CNNM1, CNNM2, CNOT1, CNOT10, CNPY3, CNTRL, COA4, COL13A1, COL1A2, CORT, CPD, CPXM2, CRHR2, CRTAM, CRY1, CRYAB, CSF1R, CTBP2, CTSS, CTSZ, CX3CL1, CX3CR1, CXCL1, CXCL13, CXCL14, CXCL17, CXCL3, CYB5R1, CYFIP2, CYP17A1, CYP2J2, CYSTM1, CYTIP, DAB2IP, DALRD3, DCAF6, DCLK1, DCT, DDAH2, DDB1, DDX18, DDX19A, DDX19B, DDX28, DDX51, DHODH, DHX30, DHX38, DMP1, DMTN, DNAJB1, DNAJB6, DNAJC4, DNMT1, DOCK8, DOLPP1, DPP4, DPT, DUOX2, DUS2, E2F1, E2F2, EEF1G, EFNB2, EGF, EGLN1, EGLN3, EIF2B1, EIF2D, EIF3A, EIF4ENIF1, ELF3, EMC1, EMC10, EMC9, EML3, EMX2, ENPP1, ENPP2, EPB41L5, ESPN, ETNK2, EVI5, EVL, EXO1, F2, FABP6, FAM124B, FAM217A, FAN1, FASLG, FAXDC2, FBN3, FBXL2, FBXL22, FGD2, FGF1, FLACC1, FLII, FMOD, FN1, FNDC7, FOLR1, FOSL2, FOXA1, FOXA2, FOXA3, FOXD3, FOXQ1, FSBP, FTH1, FTSJ3, FXYD6, FXYD6-FXYD2, GABRP, GAD2, GALK1, GALNT1, GALR1, GARIN5A, GAS2, GBP6, GCM1, GDAP1L1, GDF5, GEMIN2, GFI1B, GGT1, GGT5, GGT6, GIT2, GJA5, GLYCTK, GMPR, GNGT2, GOLGA3, GON4L, GOT2, GP2, GPATCH2, GPNMB, GPR135, GPR21, GPR25, GPR37L1, GRB10, GRHL3, GRIA4, GRIN2D, GRK6, GSG1, GSTM2, GSTM4, GTF2H3, GTF3C6, GUF1, HAO2, HEATR3, HECTD2, HES2, HHEX, HLA-DMA, HLA-DOB, HLA-DPB1, HLA-DRA, HLTF, HMG20B, HMGA2, HMGB1, HNF1A, HNRNPH1, HOMER3, HOPX, HOXB3, HOXB7, HOXB9, HOXC12, HOXC4, HRAS, HRH3, HSD17B6, HSPA6, HTRA2, HYAL3, ICAM1, ICAM4, IGF2BP3, IGSF11, IHH, IKZF3, IL20, IL32, IL38, IMPACT, INPP4A, INSL4, INTS6, IQCF1, ISLR, ISLR2, ITM2C, ITPKC, ITPR2, IVD, JDP2, JRK, JUP, KCNC3, KCTD1, KCTD4, KCTD9, KIAA0825, KIF17, KIZ, KLC2, KLF17, KLF4, KLHL21, KLHL5, KLK7, KRABD2, KRT10, KRT4, LAMC1, LAPTM5, LARP4B, LBR, LCK, LCN6, LCP1, LCT, LDB1, LDB3, LGALS8, LGI4, LIN37, LRATD1, LRATD2, LRBA, LRP6, LRRC40, LRRC46, LRRC49, LSS, LUM, LURAP1L, LY96, LYLDT1, LYPD6, LYST, LYZL2, LZTR1, MAB21L2, MACROD1, MAGI2, MAN2B1, MAP3K6, MAP4K2, MAPK15, MAPK8IP2, MARK2, MBNL1, MBTPS1, MC1R, MCFD2, MCM3, MED24, MESP1, MEST, METTL4, MFSD12, MGST2, MICALL2, MIF4GD, MIS18A, MITF, MKRN3, MLC1, MMAB, MMP20, MMP3, MORN1, MOV10, MPC2, MRPL10, MRPL43, MRPL48, MRPL49, MRPL52, MRPS2, MRPS26, MRTO4, MSANTD3, MSH3, MSX1, MT1A, MT1B, MTFR2, MTNR1A, MUC15, MVK, MYBPH, MYL11, MYL4, MYO9B, NABP2, NACC2, NAP1L5, NCOA6, NDUFAF3, NDUFV1, NETO1, NEURL1, NFAM1, NFIB, NFKBIB, NFXL1, NIBAN1, NIBAN3, NINJ1, NIPAL1, NIPSNAP3A, NISCH, NKX2-5, NME9, NOC4L, NOL10, NOP14, NPAT, NPTX1, NR0B2, NR1H2, NR1I2, NR3C2, NRTN, NUDT3, NUPR1, NXPH4, ORM1, OSGIN1, OSR1, OXNAD1, P2RX6, P3H2, PAAF1, PACSIN1, PAPSS1, PCCA, PCGF6, PCOLCE2, PCSK1, PDCD6, PDE5A, PDLIM2, PEA15, PEPD, PGAP6, PHB2, PHKG2, PI15, PIDD1, PIERCE1, PIERCE2, PIGK, PITPNM2, PLA2G12B, PLA2G2C, PLA2G5, PLCZ1, PLD2, PLOD2, PLSCR4, PMEL, PNOC, POGZ, POLR2L, POT1, PPARA, PPARG, PPM1A, PRKCE, PRKD3, PRM1, PRSS16, PRSS3, PSD3, PSG9, PSMC5, PSORS1C2, PSPH, PTGER4, PTK2, PTP4A2, PTP4A3, PTPN1, PTPRN, PTTG2, QKI, RAB6B, RAD1, RAD52, RAD54B, RAD54L, RAI14, RALGPS1, RAMP1, RAMP3, RANBP3L, RASIP1, RAX, RBM18, RBMS2, RBP5, RDM1, REN, RER1, RETN, RGL2, RGS14, RGS7, RND1, RNF14, RNF217, RNF38, RNF39, ROM1, RPL27, RPL9, RPLP2, RPUSD1, RRAGD, RUNX2, RUNX3, RWDD2B, S1PR2, S1PR3, SANBR, SCARB1, SCGB2A2, SCGB3A2, SCN4A, SDC4, SDHD, SDR16C5, SELENBP1, SELP, SELPLG, SEMA4D, SERPINE1, SF3A1, SFI1, SFTPB, SFXN2, SGPP2, SH2D3C, SHH, SHROOM3, SIRT2, SIVA1, SKP2, SLC12A6, SLC15A2, SLC20A2, SLC22A12, SLC25A18, SLC25A29, SLC25A31, SLC25A35, SLC26A7, SLC27A6, SLC29A1, SLC38A2, SLC4A3, SLC6A12, SLC7A7, SLMAP, SMAD1, SMAD9, SMAP1, SMDT1, SMIM19, SMYD5, SNF8, SNX11, SNX21, SOX9, SP100, SP110, SP140, SPACA4, SPACA7, SPAG8, SPARC, SPATA12, SPATA31G1, SPDEF, SPINK2, SPINK7, SRSF11, SSNA1, SSRP1, SSUH2, STEAP2, STING1, STRA8, SUOX, SYCP3, SYMPK, SYNCRIP, SYNE4, TAAR5, TAAR6, TAB1, TACC3, TAF11, TCEANC2, TCF21, TCHP, TCL1B, TECR, TERF2IP, TEX55, TFPI, TGFA, TGFB3, THAP10, THBS2, THRB, TIRAP, TLCD3A, TLCD4, TLCD4-RWDD3, TLR6, TM4SF18, TM4SF19, TMBIM1, TMED1, TMEM106C, TMEM129, TMEM17, TMEM198, TMEM229B, TMEM239, TMEM25, TMT1A, TNFRSF10D, TNFSF12, TNFSF15, TNFSF18, TNIP2, TNKS, TNNC1, TNNC2, TNP2, TNPO1, TNS1, TP53TG5, TPD52L1, TPR, TRAF1, TRAM1L1, TRAPPC14, TRIM55, TRIM69, TSACC, TSC1, TSPAN4, TTC6, TTC7A, TTLL11, TTPA, TUBB3, TUBGCP4, TWF2, TWSG1, TXNDC15, UBASH3A, UBXN10, UCP3, UGDH, USH2A, USP10, USP7, USPL1, VAC14, VEGFB, VEPH1, VGF, VMO1, VNN2, VPS37B, VPS72, VTI1A, VWA2, VWA5B1, WBP1L, WDR82, WDR83, WIPF1, WNT10A, WSB2, WT1, XIRP1, YIPF2, ZBED2, ZBTB5, ZFAND2A, ZNF223, ZNF35, ZNF354C, ZNF395, ZNF497, ZNF501, ZNF532, ZNF71, ZNF792, ZNF85, ZSCAN18, ZSCAN29
Column: aging-12-104062-s003.xlsx-Sheet1-Supplementary_Table_3_The_available_expression_profile_of_774_sites_in_335_training_set
Caption: gene expression is displayed in Figure 4B, and the raw data are listed in **Supplementary Table 3**

Genes (778): AACS, AADAC, ABAT, ABCC2, ABHD14A, ABHD14A-ACY1, ABHD14B, ABHD5, ABI2, ABI3, ACAP2, ACCS, ACOX2, ACR, ADAD2, ADAMTSL2, ADGRB2, ADIPOR2, ADORA2B, AGA, AHSP, ALDH1A3, ALOX15B, AMOTL2, AMY2A, ANAPC2, ANK1, ANK2, ANKMY2, ANKRD13C, ANO10, APCDD1, APEH, APH1B, APOBEC4, APOL6, AQP4, ARHGAP12, ARHGAP24, ARHGAP9, ARHGEF11, ARHGEF12, ARHGEF2, ARID3A, ARL14, ASB13, ASB5, ASTN1, ATM, ATP2B4, ATP5F1E, ATP6V1B1, ATP6V1G3, AUP1, AURKB, B3GNT8, B4GALT1, BBOX1, BBS5, BCAR3, BCL11A, BCL2L2, BCL2L2-PABPN1, BGLAP, BHMT, BICDL1, BIRC7, BLNK, BNC2, BPGM, BPIFA1, BRDT, BZW2, C11orf16, C19orf18, C19orf38, C1QTNF2, C20orf141, C6orf141, C6orf47, CALHM4, CAMK2N1, CAMKK1, CAPN9, CAPZA3, CARD11, CARS1, CATSPER2, CAVIN2, CBR1, CCDC106, CCDC157, CCL25, CCL5, CCN2, CCPG1, CCR8, CCT3, CD244, CD247, CD248, CD3G, CD96, CDC14A, CDC20B, CDC23, CDC42BPB, CDCA2, CDCP1, CDH17, CDIPT, CDK2, CELA2A, CELF1, CEMIP, CENPS-CORT, CES2, CFAP298, CHI3L1, CHKA, CHMP4B, CHPF, CHPT1, CHRNE, CHST8, CHTF18, CIAO2B, CIB3, CIMAP1D, CIMAP2, CLCN3, CLCNKB, CLDN14, CLDN16, CLDN9, CLEC2B, CLEC3B, CLEC7A, CLMP, CLPS, CLSTN3, CNNM1, CNNM2, CNOT1, CNOT10, CNPY3, CNTRL, COA4, COL13A1, COL1A2, COQ8B, CORT, CPD, CPLANE2, CPXM2, CRHR2, CRTAM, CRY1, CRYAB, CSF1R, CTBP2, CTSS, CTSZ, CX3CL1, CX3CR1, CXCL1, CXCL13, CXCL14, CXCL17, CXCL3, CYB5R1, CYFIP2, CYP17A1, CYP2J2, CYSTM1, CYTIP, DAB2IP, DALRD3, DCAF6, DCLK1, DCT, DDAH2, DDB1, DDX18, DDX19A, DDX19B, DDX28, DDX51, DHODH, DHX30, DHX38, DMP1, DMTN, DNAJB1, DNAJB6, DNAJC4, DNMT1, DOCK8, DOLPP1, DPP4, DPT, DUOX2, DUS2, E2F1, E2F2, EEF1G, EFNB2, EGF, EGLN1, EGLN3, EIF2B1, EIF2D, EIF3A, EIF4ENIF1, ELF3, ELP1, EMC1, EMC10, EMC9, EML3, EMX2, ENPP1, ENPP2, EPB41L5, ESPN, ETNK2, EVI5, EVL, EXO1, F2, FABP6, FAM124B, FAM217A, FAN1, FAXDC2, FBN3, FBXL2, FBXL22, FCMR, FGD2, FGF1, FLACC1, FLII, FMOD, FN1, FNDC7, FOLR1, FOSL2, FOXA1, FOXA2, FOXA3, FOXD3, FOXQ1, FSBP, FTH1, FTSJ3, FXYD6, FXYD6-FXYD2, GABRP, GAD2, GALK1, GALNT1, GALR1, GARIN5A, GAS2, GBP6, GCM1, GDAP1L1, GDF5, GEMIN2, GFI1B, GGT1, GGT5, GGT6, GIT2, GJA5, GLYCTK, GMPR, GNGT2, GOLGA3, GON4L, GOT2, GP2, GPATCH2, GPNMB, GPR135, GPR21, GPR25, GPR37L1, GRB10, GRHL3, GRIA4, GRIN2D, GRK2, GRK6, GSDME, GSG1, GSTM2, GSTM4, GTF2H3, GTF3C6, GUF1, HAO2, HEATR3, HECTD2, HES2, HHEX, HLA-DMA, HLA-DOB, HLA-DPB1, HLA-DRA, HLTF, HMG20B, HMGA2, HMGB1, HNF1A, HNRNPH1, HOMER3, HOPX, HOXB3, HOXB7, HOXB9, HOXC12, HOXC4, HRAS, HRH3, HSD17B6, HSPA6, HTRA2, HYAL3, ICAM1, ICAM4, IGF2BP3, IGSF11, IHH, IKZF3, IL20, IL32, IL38, IMPACT, INPP4A, INSL4, INTS6, IQCF1, ISLR, ISLR2, ITM2C, ITPKC, ITPR2, IVD, JAML, JDP2, JRK, JUP, KCNC3, KCTD1, KCTD4, KCTD9, KIAA0825, KIF17, KIZ, KLC2, KLF17, KLF4, KLHL21, KLHL5, KLK7, KRABD2, KRT10, KRT4, LAMC1, LAPTM5, LARP4B, LBR, LCK, LCN6, LCP1, LCT, LDB1, LDB3, LGALS8, LGI4, LIN37, LRATD1, LRATD2, LRBA, LRP6, LRRC40, LRRC46, LRRC49, LSS, LUM, LURAP1L, LY96, LYLDT1, LYPD6, LYST, LYZL2, LZTR1, MAB21L2, MACROD1, MAGI2, MAN2B1, MAP3K6, MAP4K2, MAPK15, MAPK8IP2, MARK2, MBNL1, MBTPS1, MC1R, MCFD2, MCM3, MED24, MESP1, MEST, METTL4, MFSD12, MGST2, MICALL2, MIF4GD, MIS18A, MITF, MKRN3, MLC1, MMAB, MMP20, MMP3, MORN1, MOV10, MPC2, MRPL10, MRPL43, MRPL48, MRPL49, MRPL52, MRPS2, MRPS26, MRTFA, MRTO4, MSANTD3, MSH3, MSX1, MT1A, MT1B, MTFR2, MTNR1A, MUC15, MVK, MYBPH, MYL11, MYL4, MYO9B, NABP2, NACC2, NAP1L5, NCOA6, NDUFAF3, NDUFV1, NECTIN1, NETO1, NEURL1, NFAM1, NFIB, NFKBIB, NFXL1, NIBAN1, NIBAN3, NINJ1, NIPAL1, NIPSNAP3A, NISCH, NKX2-5, NME9, NOC4L, NOL10, NOP14, NPAT, NPTX1, NR0B2, NR1H2, NR1I2, NR3C2, NRTN, NSD2, NUDT3, NUPR1, NXPH4, ODR4, ORM1, OSGIN1, OSR1, OXNAD1, P2RX6, P3H2, PAAF1, PACSIN1, PAPSS1, PCCA, PCGF6, PCNX2, PCOLCE2, PCSK1, PDCD6, PDE5A, PDLIM2, PEA15, PEPD, PGAP6, PHB2, PHKG2, PI15, PIDD1, PIERCE1, PIERCE2, PIGK, PITPNM2, PLA2G12B, PLA2G2C, PLA2G5, PLCZ1, PLD2, PLOD2, PLPP3, PLSCR4, PMEL, PNOC, POGZ, POLR2L, POT1, PPARA, PPARG, PPM1A, PRKCE, PRKD3, PRM1, PRSS16, PRSS3, PSD3, PSG9, PSMC5, PSORS1C2, PSPH, PTGER4, PTK2, PTP4A2, PTP4A3, PTPN1, PTPRN, PTTG2, QKI, RAB6B, RAD1, RAD52, RAD54B, RAD54L, RAI14, RALGPS1, RAMP1, RAMP3, RANBP3L, RASIP1, RAX, RBM18, RBMS2, RBP5, RDM1, REN, RER1, RETN, RGL2, RGS14, RGS7, RND1, RNF14, RNF217, RNF38, RNF39, ROM1, RPL27, RPL9, RPLP2, RPUSD1, RRAGD, RUNX2, RUNX3, RWDD2B, S1PR2, S1PR3, SANBR, SAXO1, SCARB1, SCGB2A2, SCGB3A2, SCN4A, SDC4, SDHD, SDR16C5, SELENBP1, SELP, SELPLG, SEMA4D, SERPINE1, SF3A1, SFI1, SFTPB, SFXN2, SGPP2, SH2D3C, SHH, SHROOM3, SIRT2, SIVA1, SKP2, SLC12A6, SLC15A2, SLC20A2, SLC22A12, SLC25A18, SLC25A29, SLC25A31, SLC25A35, SLC25A48, SLC26A7, SLC27A6, SLC29A1, SLC38A2, SLC4A3, SLC6A12, SLC7A7, SLF1, SLMAP, SMAD1, SMAD9, SMAP1, SMDT1, SMIM19, SMIM29, SMYD5, SNF8, SNX11, SNX21, SOX9, SP100, SP110, SP140, SPACA4, SPACA7, SPAG8, SPARC, SPATA12, SPATA31G1, SPDEF, SPINK2, SPINK7, SRSF11, SSNA1, SSRP1, SSUH2, STEAP2, STING1, STRA8, SUOX, SYCP3, SYMPK, SYNCRIP, SYNE4, TAAR5, TAAR6, TAB1, TACC3, TAF11, TCEANC2, TCF21, TCHP, TCL1B, TECR, TERF2IP, TEX55, TFPI, TGFA, TGFB3, THAP10, THBS2, THRB, TIMM29, TIRAP, TKFC, TLCD3A, TLCD4, TLCD4-RWDD3, TLR6, TM4SF18, TM4SF19, TMBIM1, TMED1, TMEM106C, TMEM129, TMEM17, TMEM198, TMEM229B, TMEM239, TMEM25, TMT1A, TNFRSF10D, TNFSF12, TNFSF15, TNFSF18, TNIP2, TNKS, TNNC1, TNNC2, TNP2, TNPO1, TNS1, TP53TG5, TPD52L1, TPR, TRAF1, TRAM1L1, TRAPPC14, TRIM55, TRIM69, TSACC, TSC1, TSPAN4, TTC6, TTC7A, TTLL11, TTPA, TUBB3, TUBGCP4, TWF2, TWSG1, TXNDC15, UBASH3A, UBXN10, UCP3, UGDH, USH2A, USP10, USP7, USPL1, VAC14, VEGFB, VEPH1, VGF, VMO1, VNN2, VPS37B, VPS72, VTI1A, VWA2, VWA5B1, WBP1L, WDR82, WDR83, WIPF1, WNT10A, WSB2, WT1, XIRP1, YIPF2, ZBED2, ZBTB5, ZFAND2A, ZNF223, ZNF35, ZNF354C, ZNF395, ZNF497, ZNF501, ZNF532, ZNF71, ZNF792, ZNF85, ZSCAN18, ZSCAN29
Column: aging-12-104062-s003.xlsx-Sheet2-FASLG
Caption: gene expression is displayed in Figure 4B, and the raw data are listed in **Supplementary Table 3**

Paper: PMC7762488
